Paper: PMC6612119
Gene lists read by software from the paper's tables and supplementary files (Rummagene). Names were converted to human gene symbols, whatever the organism studied; row order is not kept.

Column: 12885_2019_Article_5883.nxml--Strand
Caption: if the observed changes in gene expression profiles reflected a natural heterogeneity within the MDA-MB-**2**  Location of transposons in the genome of MDA-MB-231 clonal cell lines. Chromosome location (chromosome number and position, region type, strand, gene name, intron/exon, number of isoforms with the insertion, analyzed or not in the microarray, microarray probe and Clone vs MDA-MB-231 logFC in microarray analysis–Reverse0HKDC1PPP1R14DForwardMUSKPCSK5SHOC2MORC4
Genes (6): HKDC1, MORC4, MUSK, PCSK5, PPP1R14D, SHOC2
